Paper: PMC7734191
Source: Rummagene, which extracts columns of genes from supplementary tables. Genes are given as human symbols even where the study used another organism, and not in the table's order.

Column: fonc-10-596359.nxml--Targets_Regulators
Caption: subunit alpha 4 (LAMA4) has been predicted as a direct target of miR-200b (69). **Table 2**  Tumor suppressor miRNAs in RCC-S1PR1SP1LIVINCDK6ABL2ZEB2DONSONPLP2TBX15CAV1 and FLOT1AKT2SF2SOX4, andMMP-2/9mTORHOTAIRADAM17PTENHOTAIR, HIF-1αTGFBR1 and JunBSlugIGF 2BP 1SENP1EGFL7, PIK3CD, VEGFA, and PIK3R2PDGFB, ETS1,GRB2, PIK3CA, PIK3R3, CRK, BCL2 and MDM2MALAT-1MAP3K8SOX4FOXM1HIF1A, MDM2,PIK3R2, MAPK1, IGF1R,BCL2, ITGB1, and CRKE-cadheriROCK1PAK5NKIRAS1 RARB(2),, CHL1 and RHOAGRP78RAP1BSnail1RLIP76MTORFGF2TIGARPI3K, p-AKTPSMB8YWHAZATF-2FZD5, P-gp
Genes (27): ABL2, DONSON, PLP2, ZEB2, PTEN, SP1, ADAM17, TIGAR, SOX4, SRSF1, TBX15, BIRC7, YWHAZ, RAP1B, FGF2, RALBP1, FOXM1, AKT2, CDK6, ROCK1, MAP3K8, SENP1, PSMB8, S1PR1, PAK5, HSPA5, MTOR
